Gene lists read by software from the paper's tables and supplementary files (Rummagene). Names were converted to human gene symbols, whatever the organism studied; row order is not kept.

Genes (691): NFKBID, GBP1, IL12RB1, H3C11, LDHA, RPL18A, RAP1A, B3GNT7, MDH2, NOL6, RXFP3, GPD1L, SAA1, SRGAP2, SRPX, ACAD10, CLN3, PLXNC1, NLRP12, RPS27A, PSMB1, P2RX3, GAS6, GPLD1, TBC1D3H, TBC1D2B, NOS1, APOL4, CCAR2, LAMB1, UQCRQ, ANXA2, UBE2V2, CDH1, HAS2, ASPM, ARID1B, UBA6, PHACTR1, RCC1, OR2B11, SLC38A3, SDAD1, ACTN4, MVB12A, PIGL, HTATIP2, ZFP36L1, OTC, PRAMEF9, OR56A5, CD46, BLK, PRKAA2, SERTAD2, DRD1, UBE2K, ETS1, SERPINI1, HRAS, GDPD5, MCM8, MYOG, RASAL3, ADRB2, COX5A, DIS3L2, BARD1, UCN, PROSER2, P2RY10, TLR7, PPP3CB, RB1, TNFRSF14, BIRC3, DVL1, CHD4, MICALL1, MOG, KIF4B, STXBP1, ZNRF1, PYCR1, BCL2L10, TLR4, SLF1, NOS2, NPTN, CCIN, TRIP11, PTAFR, SREBF1, INSRR, HYAL2, G6PC1, KIF18A, OGT, SLC33A1, FOXP1, CCL3, NCKAP1L, KLF2, TACR3, RAPGEF1, PTPRZ1, DNA2, SLCO4C1, MYL3, TEX101, SOD1, BNIP2, BMP7, NR1D2, FANCG, PDE6B, CNGA1, ADAMTS3, POLR2E, ABCA2, ARHGEF9, SUFU, FES, HS3ST1, NRF1, FGF2, UPF3A, HOXA9, NR2F2, HPGDS, UTRN, BIRC7, KLF9, OCRL, HLX, TBX5, ANXA1, MIF, MYL12A, MAPK1, APOL1, MYB, ATG5, RPL8, CYB5R1, CHD5, GATA2, ANKRD1, RXYLT1, PPP1R15A, MAPK3, ETV3, ELMO1, KCNAB2, SIAH2, IGF2R, HEYL, DCDC2, CLEC6A, IGF1, OR51A4, AQP2, NAT8, SNCA, IFNG, WASHC2C, SLC6A1, FLNA, SLC38A2, DNAH12, PDE4D, UBL5, KMT5A, DDX41, SPOCK3, PDE3A, MTOR, S100A6, NKD2, SOX17, CSNK2B, IGBP1, ITGA10, ATP6AP1, POLG2, TRIO, PIGG, IFNA8, APOA4, SMAD2, KCTD12, ARHGAP25, UBB, CDKL5, MSRB1, SMAD7, EYA3, PARK7, ACAD11, DUSP26, GATA3, SERINC5, TGFBR2, RPS28, MRPL46, ACTN2, RELN, ATP4A, FKBP1B, HADHA, ASNS, KCNA5, UCHL5, RPE, NDUFS2, ARF1, MUCL3, SULT1A1, ULBP1, SACK1B, ZNF14, AKR1A1, COL11A1, CD180, TRIM59, SCYL2, BRSK2, CHD6, PPP4R3B, POLR2M, ARPC2, SERPINA7, GRB2, IL6ST, PRKCH, IST1, ACVR1C, FRZB, TEFM, DAB2IP, GINS1, RAPGEF3, MAP2K5, COL21A1, EGR3, RNF115, CACNG8, ZSWIM9, FGF7, SIRT5, CDH2, BLOC1S5, PHAX, SCARB1, SCAMP5, ELANE, DRD5, PLA2G10, ZP3, ARCN1, OPA3, ST3GAL3, OTOF, JUND, ESPL1, TPBG, SLC36A1, KCNB1, FAS, ASIC1, HLA-DRB1, SORD, FNBP1, POLR3A, GRID2, FGF20, CCL3L1, CD160, CSF3, CD36, NME4, MRE11, TWF2, PRLR, NTF3, PAK1, PTN, ACIN1, SLC11A1, SLC30A5, PPARGC1A, ACTRT1, TRIM28, TCF7, AGAP1, WNT7A, CLASP2, CRTC2, PCDH12, PTGER2, PRKCE, SHC3, SOX15, ASTL, ANK3, PDPK1, NUP85, ARHGDIA, TBK1, GPR12, CTTNBP2NL, OGDH, PLOD1, UBE2V1, CD86, LMNA, APOE, UCHL1, NAA10, GRIK2, MYRF, CD24, COX6A2, PLA2G4A, HES1, SPIDR, USP3, SLC5A6, SLC17A1, NKX2-5, IFNAR2, CLN8, PRSS1, FDPS, BCAS3, NRG1, FOXP3, STK3, ST6GAL2, PGAM2, RPL37, FCGRT, KRT12, TACSTD2, GPR68, SC5D, ROBO1, EEA1, HAND1, PSMB10, IL13, SERPINC1, LILRA3, ATP8A2, PPP6R3, ADCY4, PROC, FADD, NAPSA, PARVG, SIAH1, RFWD3, KRTAP4-12, ESR2, TSG101, PSMC4, SEC31B, RCOR1, CDH17, RNASE2, DCC, TYRP1, OR8J3, NPFFR2, HDGFL3, ATP9A, CD3E, NOX4, CDKN1B, GABRQ, CYTH3, SHKBP1, SEMA6D, WDR1, AGT, AP4E1, HYOU1, RAB3A, NCOA6, PPP3CA, STK16, P2RY4, E4F1, MYOCD, CHRNG, JARID2, PPP2R5C, PI4KA, HMGCL, FLAD1, FECH, CDC7, LALBA, SYT10, PPP1R1A, TTPA, UNC13A, GCLC, CD40, IQGAP1, BPTF, CXCR4, MATK, LBX1, OR4K17, LDHC, MUC1, TIMM10, PHYH, RAC1, LRRFIP2, DUSP4, HMGB1, SHANK1, TCOF1, PDZD7, NUMB, CBARP, SPSB4, NPRL3, DPM2, ATF2, MAP2K2, GABRE, MYL6, STOX1, AGTR2, HINFP, SLC44A4, KIF20B, ZNF703, AFAP1, CUL4B, ASB4, FYN, TNF, PCDHB5, BRCA1, HLA-DRB3, PITX2, RHOA, HSF1, F11R, HMBOX1, ATP8B1, ADORA1, SH3GLB1, CARM1, ID3, WWOX, DBF4B, GPR143, GPR4, IFIT2, EP300, FAM76B, UBA52, GSX1, IKBKG, TNFRSF1A, COBLL1, TRIB3, OR8H3, DDB2, APOL3, TIRAP, HIP1R, OR4D10, CDKN2A, SWAP70, CSPG4, UNC5B, MTMR2, GH1, KCNMB1, APP, CSF2, ABCD1, HMGA1, EPHB2, BPIFA1, ERBB2, PARL, DMD, SAT1, BOC, SORT1, EPHA2, KRT16, YTHDC1, TRPM2, RAB14, ACSF3, NFKBIB, CAMK2G, HDAC1, RPL26, CCDC40, RBMS3, FKBP8, LIF, SLC9A4, KDM2B, WFDC2, BMP8A, CATSPER3, CD14, MAP4, VAX1, FGF21, SOX12, GATAD2B, TBC1D3B, LUC7L3, HCN2, MAP1LC3B, CD4, CHRNE, ARHGEF2, EFNA1, FGF22, NOLC1, CXCL10, RIMS2, SYTL1, KCNIP3, SLITRK2, RING1, PSMA5, MXD1, RSPH1, EIF2S1, PPIP5K1, EPO, FBXO2, NUMBL, AARS1, SEMA7A, YWHAB, PROM1, KDM5B, MAN1A1, TET3, IFNW1, FPR3, CHDH, DHH, CHRNA3, ERG, ATP9B, FASLG, BMPR2, TNFRSF8, STAT3, HEG1, HYAL3, GNL3, PLXNB3, SLC18A1, POU6F1, CTSA, CASP8, C5AR1, CD302, PTPN22, DNAJA3, PABPC1, TGFB3, HDAC4, RNF212, BCL2L11, CATSPERB, WNT16, KCNU1, CCL22, PTPN2, ASIP, RUFY3, PRAMEF19, TUBGCP5, CACNG7, AMH, HSPA5, KCNC1, PLXNB1, CADM1, ARMC10, ATP6V1G3, CETP, SKIC8, SSX3, OR13G1, OPRK1, SLU7, NFKBIA, IFNK, HSD17B8, LFNG, WHAMM, RAP1GAP2, PSRC1, MICAL2, SRC, PSMD4, CEBPE, RET, DENND5A, SOHLH1, APEX1, BCAR3, MYF5, CD5, RNF167, GSK3B, MRPL14, SNF8, RAD9A, PNPLA2, NCKIPSD, MYO1D, RHOU, FGFR1, PARP4, SMPX, MYL11, RNF216, LGALS1, SIVA1, TNFRSF21, ST14, PTPRM, PSMC6, FMN2, BDKRB2, LRP6, CALR, ITGB2, ABI1, SPI1, STXBP5L, IL6, DIRAS1, HGD, GLUD2, ZNF174, SERINC1, MAP3K2, KCNK9, GCK, CACNA1C, STAT5A, BMP10, H4C2, IRAK3, OR2T10, LRRK2, PSMC2, BSPH1, SLC26A6, FGF10, RPS6KA5, KRT18, UBE2D3, LGMN, NEURL1, ILK, LOXHD1, PRKDC, KLF16, NEK5, CDK15, BMP4, GOLGA4, BCL11B, WNT4, SLC29A1, PROCR, GYS1, MACROH2A1, HS2ST1, LPL
Column: pone.0200003.s006.txt--Unnamed_229

Genes (676): ARHGEF12, CASK, KLF13, DKC1, CCL21, DMTN, STXBP1, ARHGDIB, SND1, ST8SIA5, B3GNT8, AGR2, PIGX, HSD17B6, SEMA4G, COLEC12, TGFBR2, MAD2L2, DMPK, FOXP3, FUCA1, RABGEF1, B4GALT6, FBXO11, PTPN11, OPN3, MAN1C1, CRH, WDR48, HTATSF1, PTGS1, DIRAS1, APP, SMAD7, PRKCA, CD74, MIDN, GOT2, RCC2, MMP7, CPNE9, CPB2, VANGL2, AQP1, GLI3, BHMT, EDEM1, MAPK3, COL4A3, ASB2, MEF2C, SEMA6B, CPLX1, MDK, CENPH, SPG21, EPHA4, HSP90B1, ATP6V1H, BMAL2, RAB35, TARBP2, CBR1, TCEAL5, GGTLC3, TTC21B, RARA, HK1, HIF1A, PLK5, CDH9, SWAP70, BCAN, TMEM150A, CNOT3, PAX2, PINX1, FBXW7, KCNK6, GNG3, TNR, INHBA, LGALS13, CDS1, ESRRA, FN1, COL2A1, H4C4, ALG5, GBP1, DUSP2, ENTPD7, NF2, RPS6KA2, RPL23, G6PC3, POU4F2, CAPN10, IGBP1, USP39, ID4, HMGCR, GABRB2, NACA, TRPV4, CXCL9, PLN, PENK, RPS3, EZH2, PLS1, DCAF1, SMAD4, WDFY2, SUDS3, NACC2, PTPRJ, POP1, HYAL2, MTA1, LEO1, SLC36A3, SORL1, VDR, LYPLAL1, SCARB1, ANO9, SHMT2, HOXA5, MRPL13, SEMA3C, KCNG1, SLC38A5, ENPEP, KAT5, CCM2L, FRS2, RAP1GAP, STAP2, RPP30, LARS2, GIMAP7, KAZN, YWHAE, NEK2, NOCT, LPCAT1, TLR3, HMGB1, FLOT1, MAP2K1, PSEN1, ADCY10, VEGFA, CEBPE, PAWR, SLC17A4, PRL, ANAPC4, CAT, COX10, OR5AC2, ROMO1, KCNS3, ADAM19, KEAP1, HSPH1, JAG2, CHMP3, HAUS1, ABCC8, NMI, BAZ1B, CALD1, PPAT, NPY, DDX19B, ARF6, CPEB1, PRKAB2, DUSP11, PSMB11, VPS41, OAZ3, RBPJ, DUSP19, DAB1, L3MBTL3, CYB5R1, ERCC2, FGF9, PLA2G4B, INPP5D, MICA, MAGOH, CCL2, NDFIP1, OR5A1, CAMK2B, OR4N5, PSMD5, IL1RAP, CLDN5, PSMA4, KRT84, WDR24, RNF19B, FOXB1, GPC4, C1QTNF3, H4C9, MBNL1, RPS6KA1, PLCB1, FAR2, ACD, TPCN2, ZC3H12A, PTPRZ1, WDR81, KCNMA1, CCL5, IRS2, PCNT, SETD7, PAK3, NOX4, FZD5, GREM1, CEBPG, GPC5, SLC6A20, RHOA, ABCC1, PLA2G7, HNF1A, AP3B1, PRKACA, PTEN, PIGM, U2AF2, SAP30, ANKRD13C, TLR5, PTP4A3, HEBP1, MMP19, TREH, DKK4, KCNMB4, C5AR1, PSMB1, MEGF8, GATA2, GSN, DUSP8, SLC6A4, DNAI1, PLEKHB2, PYDC1, ECE1, NIPSNAP2, IL20RB, ETNK1, STRA8, GNAO1, SLC28A3, CYLD, KIAA0319, STC1, CDY1B, AHCTF1, MYH10, NODAL, PIWIL2, UBE2J2, SHTN1, ASCL2, UBE2L6, SMAD3, SLC6A14, MTMR8, TAF7, ATP2A2, POLR1H, GMFB, TICAM1, EPYC, PCYT1A, PDCD6IP, RICTOR, PDE3B, TRHDE, STXBP4, TRPM6, ASNS, MYO9B, SCNN1B, PPP1R11, ELOVL3, RPL10A, SDHA, PRSS12, PIK3AP1, PRKCQ, STON1, MID2, GRIN3B, ST8SIA6, PIAS2, JUP, POLR3C, CDH1, CASP1, RAP1GAP2, SOX8, SLC44A2, MDM2, PLK2, DEFA1B, ACOT7, SCG3, DNAAF1, CFL1, CD83, HAUS2, MACROH2A1, GIP, MDFI, CHD6, MFAP2, PRG3, RAB21, CLN6, CCDC120, VAX1, NAP1L3, NAP1L5, DOCK3, SPTA1, ABL2, PDGFD, DNAH12, MAP3K5, SMAD2, HEPH, CCAR2, POLR3A, DOK3, ODAD2, CSK, KMO, EGF, CLTA, STPG1, POLE2, NELL1, IL6, LSM4, SPIC, OR5AN1, TEX10, DAZ4, PSMD13, CTSC, CST4, RAD9A, MTAP, PARD3, P2RY12, ADCY2, ACVR2A, CACNA1H, MLH1, MAGEL2, RTEL1, SSTR5, CNP, POLD3, APEX1, WFS1, NRXN1, TGFB2, ABCE1, TRIML2, MAFB, MAN1B1, MAP3K12, ATP6V1D, CTNS, CDK1, TULP1, STRADA, DHFR, CGAS, UNG, GFI1, UBE2E1, WSB1, SEMA6A, C3, YOD1, NHLRC1, FAU, ANKLE2, PLA2G1B, RPS15, HTR3E, DISC1, CLVS1, SPRR2F, GPD2, XCR1, HOXB8, TRAP1, AP2A1, EIF2AK4, IFNA17, RACK1, CRYBA1, ADAM17, SELP, PTHLH, SOD2, ROR2, BMPR2, CDCA5, GPIHBP1, SCN2B, PEBP1, TIMM9, SLC8A2, RPL18A, NFKB1, GCC2, KCNIP3, IRAK3, ADGRG1, PROS1, LPIN2, CALM3, PSMB10, PRDM5, TRIM25, IRF4, KRIT1, ENTPD4, EPB41L3, GUCY2C, HCRTR2, PRIM1, GPAA1, AURKB, TRDMT1, MGMT, KDM7A, GTF2F1, MYLK3, SKAP1, MBOAT2, UBB, FUT7, CSF3, EDN1, STOML2, HGF, PRKCE, TESK1, SCAND3, PSME2, FYN, YWHAZ, PTPRC, TMF1, FGF3, FOLR1, WNT3A, FASN, PHOX2B, DNASE2, ADRB2, WNT1, SCARB2, PFKL, DLX4, CYLC1, AGFG1, KCNC4, PSMC6, DYDC1, MTR, CXCL2, ATP9B, CEP170B, PSMB4, ARHGDIG, NFKBIB, ACVR1B, SCN3B, HBB, NCOA1, COP1, USP7, ADGRB2, SMO, MYPN, NR1D1, FSHR, RYR2, CDC25B, PTPN1, RASSF2, DCN, AKR1B1, ACSS2, SYNE4, ING2, AURKA, TULP2, IFT52, OR2G3, RNASEL, PGAM2, ALB, OPHN1, HERC4, DRD2, MIF, ALDH1A1, TMED7, S100A10, OPN1SW, DGKA, UVRAG, C7, NR1I2, ATG3, IRX3, METTL2B, GLT8D2, RYR3, MARK3, NPHP4, EPHB1, ANKRD33, USP16, MRTFA, RARG, GNAQ, ABCG5, ZNF680, GABRP, ITGB1, GSTM2, UBA52, NRP2, SLC25A33, CDKN1A, CPT1A, DVL1, FLCN, GRM6, CRB1, ANAPC1, RIPK2, FLOT2, OPN1LW, STXBP5L, CLCNKA, KATNB1, PPP1R9B, RCVRN, MAGI2, SRI, PIK3R1, BCL2, TIGAR, GHRL, KCND2, RBP4, NAT1, SLC8A1, KANSL3, RPL14, ANKFY1, PGM3, OR5H14, CCDC66, JAK3, MGAT5, SUN3, GRB7, ATP1A4, ROCK2, GRK7, PLD4, OTUB1, MAP1B, SCG2, RP1, PDE4DIP, PRKG2, ADCYAP1, SLC27A1, ZNF708, TTPA, OR11L1, DVL2, PIP4K2A, P2RX7, TAB3, UMOD, NCOR2, NF1, SLC5A8, SYNJ2BP, IRAK1, NFE2, TF, SRC, IL17A, TXN2, MRPS6, LHX1, DUSP12, ZNF211, BRPF1, RPP21, CPAMD8, RPL3L, RIN3, AP3D1, OSBP, DGKZ, CHMP4B, IFNAR1, CTSZ, CAPZA3, CCN2, ARHGEF18, PDE8B, SLC6A8, PCDH15, KRTAP10-3, SLC6A11, KCNN2, SUV39H1, MYDGF, SULF1, CARD11, KCTD16, CHST6, PDGFB, FA2H, DEFB1, RPL6, CA2, RPL26L1, CIMAP1A, ALAS2, CACNG8, TGS1, LEF1, PTCD2, NCF1, IKBKB, ACRV1, LETM1, KLHL31, CETN3, SNF8, P2RX5, FGF12, SUMO1, ILK, NTRK3
Column: pone.0200003.s006.txt--Unnamed_230

Genes (680): GRIN1, ALOX12B, WNT5A, TAL1, SYNJ2BP, USH1C, CRTC1, TIMM9, DISC1, SEC24B, CNOT1, CTNNB1, MAPK10, OS9, TLR9, AGXT2, IL1RAPL1, HRH2, MPHOSPH10, RAN, AUP1, ATP2C1, CHL1, WRN, C8A, PIGF, SGO1, WDR19, RASA3, CEP120, SERPINI2, JUP, EPS8L2, TOP2B, BARX2, PRKDC, SKIC8, HNMT, ALDOA, RBP4, ATP1A3, SALL3, AMFR, SMPDL3B, TLR4, CRABP1, MAPK11, RAB3GAP2, ULK1, WASHC1, FGFR3, CASP8, FGF8, HNRNPA0, ATP1B1, NFKBIE, HTR2B, F11R, OLIG2, EDNRA, RHBDL3, IDH1, RDH13, TRIM28, RAG1, GLP1R, SENP2, ARHGEF7, BECN1, ZC3HAV1, RAB40C, TLN2, MAFB, MRPL13, SLC18A2, DHX58, NBN, FSHB, PPARG, MATN2, MAPKAPK3, CACNB1, DENND2A, CHMP1A, NODAL, PDP2, SEMA3E, SERPIND1, TRIM38, OPHN1, HDAC6, AVIL, RIPK1, SKI, XRCC3, LEFTY1, TMED2, ICAM3, CDC25B, TBPL1, APOL5, IL1B, PSMD1, C2CD3, SQSTM1, CAMK2D, PRKACA, GPR183, CYB5R2, SARS2, ARHGEF12, UVSSA, SLC38A5, RNF216, RPL13A, RPS27A, CNGB1, CPD, NUP133, HINFP, PNPLA8, BMAL1, NSRP1, HMBOX1, WDR76, QKI, SRGAP2, DHTKD1, LRRK2, CCL1, PTPRM, TRHR, ERBB2, RARG, GCGR, SNX25, FGF18, MIGA2, CHRNA2, ATP8A1, CDC42, ALG1L2, RPS6KB2, FBXL19, CRYZ, MVB12A, CNGA3, CDK5RAP3, RALA, ZNF277, FA2H, ZC3H12A, KAT2A, CHGB, SMAP1, ARG1, BID, RAB26, OR11G2, SEMA4C, XBP1, GTF2H4, TIMMDC1, GPLD1, NDP, NMS, SLC25A44, PAX2, UBA52, DNAAF2, GCDH, RELN, BEST1, PSMA8, CELSR2, CTDNEP1, USO1, BMPR2, DHRS3, RABEP2, C1QTNF6, BBS2, TRPM6, BIRC6, RFX4, ITGAX, ADCYAP1, RELA, AGT, INS, CYP27B1, SF3A2, CYP2J2, SLC38A10, FZD4, SLC16A1, ZBED5, KRT6A, CCL16, KPNA7, IGFBP5, ALAS2, NME9, PSME1, USP47, ARF1, GPD1, CENPT, RAE1, ZNF385A, FBXL12, BRAF, ACOX1, MEGF8, FYB1, MRPL38, STAU1, DMRT1, MAG, GNL3L, AKAP17A, COMT, PPP1CC, ANGPT4, PDHA2, NEK3, PKP4, STAT3, CCND3, CD81, RANGAP1, JAG1, PSMD12, DYRK1B, CDH3, PSMD10, APOA4, TPCN1, FGF9, PIK3R3, CD1C, NECTIN1, SRF, EXOSC1, SMAD4, TLX3, NPFF, MMP3, GALNT9, LTBP2, SLC34A2, SST, APC, SRSF1, NCBP1, SIRT2, P2RX1, XRCC2, ACIN1, OR4D10, CSTF2T, SMAD7, INSM1, PPP1R15B, NDUFC2, HEY1, TFB1M, FGF13, KDM2B, OR4F17, SOSTDC1, RAB7A, ATL2, BYSL, HMGB1, CORO2B, CTDSPL2, VPS18, TBC1D12, XRCC6, FAS, PRLR, BTRC, INHBA, KAT6A, ALAS1, SLC6A1, PCDHB11, RAC2, DKKL1, TOP6BL, MYC, POMC, PDGFRA, SOS1, DMC1, FBXO5, KRT26, CACNG8, PBX2, NMUR2, CEP162, NUP107, EREG, SBK1, CHRM3, TRIM32, LRRTM1, HMGA2, ANXA4, PTGS2, P2RX5, RSPH4A, PI16, LRP5, SYT3, VPS36, CCL3, ICMT, SPACA3, RHOB, DMRTC2, MYOC, AMD1, KEL, DLX2, TSLIG3B, SIRT1, IL6, CCNG2, FXN, TMF1, SERPINA5, NTSR2, NPNT, MRPS9, DRD1, IMPA2, DLD, PLA2G4B, GAS2L1, NRG1, CCN2, XIAP, YARS1, NTRK3, IKBKE, PAX6, CPZ, NOD2, OR4A15, EIF5A, CYLC2, VPS37D, HOXA7, JAM2, TFPT, STOML2, CYP1B1, PMVK, SLC16A3, CEP72, GATA1, SLC9D1, SORL1, SLC27A4, TAS2R60, RELB, SMAD3, FZD1, MAP3K14, OR52P1, BCL2L1, PLN, PSEN1, MARF1, PSENEN, MTRF1L, ZMYND15, ADAMTSL4, PSMB10, SNX3, AGFG1, FGF4, VAMP1, KCNK17, HRH3, SLC5A9, OXCT1, HPSE, MAPK8IP3, VMA22, VEGFB, CSNK1D, LEPR, PEX10, ATP5IF1, TOPORS, PDE5A, OR4K3, GC, UBE2D1, TNFRSF1B, ST6GALNAC3, H2BC12, TENT4B, FAF1, TOP2A, MCU, CACNA1F, FGD6, PTPN20, SLC5A6, LIMA1, SELE, KRT4, PDX1, SDC4, RACGAP1, NRP1, SOX6, TPT1, TNFSF11, SEMA3C, PROM1, RRS1, FUZ, TTLL5, PRDX3, ACBD5, PAX9, HLA-DRB3, DAO, FGF16, SIPA1, STN1, ARL6IP5, TMEM101, OAS2, NLE1, ACVR1, ABHD3, RAP1GAP, LEF1, PKNOX1, ETNK2, CWC15, TMEM203, SLC38A4, H4C8, LRP8, ATG5, MMRN2, PLA2G12B, RASD2, NAAA, B4GALT5, CLU, DUSP1, TLR7, HMG20B, ALOX12, OR8J1, RIPK3, HES3, PEAK1, WNT3A, SLC16A6, AKAP13, TNFSF14, HOXD3, ICA1, GRIK5, NOS1, GABRB3, ZEB2, DAB2IP, TBC1D10B, MINK1, PDPK1, CYP11B2, PALM, TPM1, RNF125, CASC3, MAP2K2, H4C3, DARS1, SUPT4H1, TNFRSF18, FREM1, KLHL17, EPS8, PPP2R3C, UTRN, CDC42EP3, CDK5RAP2, BIN1, MMRN1, HYAL1, SLC3A1, DAXX, PLS3, IMPDH2, AGPS, PSMD8, IRF3, MRPL12, RNF121, CACNA1A, NPHP4, RP1, ITCH, CNOT6L, PKD2L1, PCK1, GDI1, TSPAN6, HAUS7, HSP90B1, ERAP2, CAMK2A, NLRP12, BICD1, SPN, PPP1R37, OR10A5, CPT1C, PTPN1, HIPK1, TRPS1, PDE4B, NPTN, RAB3IP, COL4A6, EFNA1, TPCN2, NKX3-1, VCP, TRAF3IP2, NFIA, ITGA1, LYN, VAMP3, ELF4, ADAM2, SERPINF2, ABCA1, TICAM2, VAPB, PDLIM5, CORO1C, STEAP2, CTSW, RELT, TRAF6, H3C6, PYCARD, CAV1, RRP15, CLTB, SRP54, SYVN1, F2R, RHOD, SERPINB7, RFC4, IL2RB, DAGLA, PRSS3, SLC26A7, KIF13B, VEGFC, PPARD, TREML1, TRIM25, YOD1, CCDC92, SEC61A2, PRKN, BCCIP, AKT2, FOXD1, PTPA, SERPINE2, CUL2, HM13, ENPP1, VPS16, NLGN4X, PTPN12, SOX4, DPY30, GRIN3B, SOX7, KDM5A, TRPC7, IL10, CD1D, FGF23, PTCH1, RAPGEF3, IL17RA, GNB1, CDC42BPB, KIT, CHRND, NDUFS6, GATA3, PDLIM1, SLC9A8, VAMP8, TXNIP, SLC16A7, ARAP2, PRMT6, KDELR2, CMA1, TRIM5, CD2, ZNF17, CBFA2T3, DRD4, SPHK1, COPS5, CPT1A, FOLR1, ATP2B4, RAMAC, HNRNPM, SLAMF1, PSMD9, TUBA3C, GDNF, PROC, CIB1, PAK3, ATP8B2, HNF1A, CREB3, APBB1, UBIAD1, SOX2, XPO6, RPGRIP1L, EIF4H, NOX1, THOC5, AP1S2, DDX41, SOST, PRLH, NR1D1, PHC2, SHANK2, PDE6D, MAPK8IP1, HAUS4, AK2, BAK1, RCVRN, ASB16, BPIFC, ACOD1, TARS2, MAN1B1, KRTAP25-1, DGKQ, RGS8, CALM1, TOR1A, BMPR1A, NEUROD4, SNX4, OTUB1, MYZAP, FBP1, RTN4, FOXP3, SHMT2
Column: pone.0200003.s006.txt--Unnamed_231

Genes (674): YME1L1, TNFSF14, GRIN1, MRPL2, LRFN2, TGFB1, BUB1, MID2, ERCC3, GALNT10, RIMS2, SLC6A3, HYOU1, HCN1, FOXM1, FER, PSMB4, CARNS1, PLK1, RPL28, SSTR2, RAB11A, DDIT3, ITGAV, PROKR1, LAMTOR4, FOXA1, UBE2Q2, NIT2, FGFBP1, ABCG2, CUL4B, FAM13B, ADAM9, HRH3, GRM5, DISP3, SPATA2, RBP3, CEP72, IKBKB, TGFBR2, BMP2, AGAP9, TSC1, PEX12, PTPN5, MAP2K1, OPRK1, TRIP12, GATA3, HLA-E, UBC, SUMO2, ADAR, ATP1B2, CD163L1, TMEM167B, GLRA1, VCAM1, SLC22A4, RIPK4, LAMA5, ARHGAP11A, ALOX12, FPR1, JUN, FCGR3A, CETN2, IMMT, KCNK3, SFRP2, RUSC1, NLN, HRH4, KCNF1, POLD1, GGA1, KLRC4-KLRK1, MUSTN1, SUPT6H, MYO9B, F2RL1, HLA-DQB1, WNT2, U2AF1, IGF1, PCF11, COPS5, MAN2A1, MKRN3, PREPL, NRBP1, CDK5R1, PLAAT1, IL1R2, SLC5A12, HPS1, KDM6B, MSX2, SHH, BSG, CARD9, CD40, SSNA1, LAMTOR3, LCN1, WFDC13, CPEB4, VPS28, F12, IFNA10, SLC22A6, OR5K1, MSH6, PPM1J, CARMIL2, SYNJ1, CXCL10, ATP6V1G2, GJB5, FBXW7, CHMP4B, SIVA1, SNX32, INTS7, AKR1C3, GORASP1, CUX2, FZD8, ONECUT1, SORBS1, MPC1, SYT15, SLCO5A1, TARDBP, ADCYAP1, ATP9A, CX3CR1, C4B, EIF4ENIF1, PRKAB2, RPS26, TOPORS, GH1, TUBG1, CTSV, MEF2C, EYA1, CYB5A, FBXL19, RUNX1, TFB2M, COG7, UTRN, C3AR1, YAP1, MYL4, PSMD7, GSN, HAUS7, PLXNA4, NHERF4, EIF2AK2, PPFIA3, SLN, POU4F1, ADAM17, SVIP, MTOR, CAMK2B, PDCD5, ZNF676, PRDX5, PRKCE, AMHR2, HNRNPD, QPRT, ARRB1, CHRND, EFNB2, LGALS1, GALNT3, ATM, PICK1, RELA, TP53I3, PHF21A, BRIP1, TXNDC8, MYH11, MRAS, GFPT1, OR4D1, MAPK8IP3, CREB3L1, LCE2C, CDC40, C2CD3, BCL2L10, DUSP6, DDN, RAB27A, ZRANB1, CSNK2B, MYOM1, PRPF3, FOXC2, LRP5, SLAMF1, ACTN3, ZNF750, FHOD3, CPNE3, KCNG2, NOS3, RPS19, CIT, HES1, PSMD12, TEAD4, LRP6, OR13J1, BCL10, CSK, SLC11A1, COX7A1, DAB2, RNF207, FAF1, CBS, CPB2, ERLIN2, CD80, IL4, COL24A1, ARSB, MAPT, RPL37A, RPL23A, EDEM1, ARID1A, NRAS, DEPDC1B, P2RX7, SIRT2, BEX1, CDC42BPG, JAK2, NTRK1, PTPRO, SKP1, PTPN1, ACVRL1, CDK5RAP3, NADK2, FAM9C, MYO5A, MAGEL2, HMCN1, SPDL1, ITPR3, AVP, OVOL2, JAK1, RUNX1T1, UCN, MAFA, UBL5, BDNF, TNFRSF8, CCL5, MTFR2, PTPRF, KIF14, WNT10B, WNK1, APOBEC1, TUSC3, BAG5, CYP46A1, AVPR2, RNF103, RRAS, MADD, CHL1, SLC5A6, NDUFA3, RNF19A, SCT, GRK7, NUB1, ZNF727, TP53, NDUFAB1, IREB2, ATP6V0A2, CACNA1S, LDHB, AP1G1, IFNAR1, F2, NEK9, ENO4, CDC42, LAMP3, TAF7L, UNC5A, CCR2, S100A9, CRB2, PTPRB, EFEMP1, SELENOH, MRPL24, DYNLL1, RAE1, PSMB1, F8, ARPC2, SCNN1A, SETMAR, IFT43, CDK5, NTF3, PSMB11, KCNA2, SMARCAD1, APOA2, MAP2K6, ACSBG1, RHOA, SEL1L, SOX4, GP1BB, CCL3L1, ATP6V1E1, DLL4, ICAM1, FYN, DCK, PSMD5, AGER, MEIOB, KIDINS220, IFT56, SLC8A3, TXNIP, BMP7, MX2, PUS1, VDR, LYN, CLCNKA, CD36, ACACA, H4C13, PSMB2, CLEC6A, RFX3, BDKRB1, EPO, GCM1, ACSL3, PTPN2, AGTR1, SUSD4, H4C4, DEFA1B, CHRNE, NOL9, DIRAS2, FSHB, CTNNB1, PAPSS1, VIPAS39, UBB, OR5AU1, TRPC1, ABCG8, AP2M1, PPARG, H1-3, PCGF2, PPP2CA, CTSB, PRAMEF9, SERPING1, PDE8B, EDN1, ADAM10, RAB34, NCOA4, NCK2, KIF23, TLK2, OGT, MAPKAPK3, AGPAT5, NOTUM, GAL, CACHD1, ANO3, GREM1, NPFF, AGT, SNX9, ACE, POU1F1, TACC3, TRPV4, TIMP4, PPCDC, PDGFRA, CNP, EPX, CCN1, CD28, COX7B, APBB1, OIP5, TUBB4A, ALOX15B, CACNA1E, GHRL, FCGR3B, PDGFC, CLTCL1, SYCN, ST6GALNAC4, GDF11, ADD2, GLI1, FOXE1, RPL18, PBX1, CARD11, P2RX2, BGN, PHLDA3, GUCY2D, CHRNB2, YWHAH, ZNF830, EPHA1, SUN1, GNAQ, RB1, GSTM2, TIMP2, PRKAR1A, THY1, E4F1, SOS1, MBD3, RBPJ, DDB1, NDST3, PPARA, APC2, ARHGEF18, CDK1, DUSP19, IL18, ADM, HSPA1A, KMT5A, SEMA4C, ATP1B1, ITGB1, GABRB2, CRY1, CDX2, NSF, RRAGA, FOXP2, DOCK9, ABCA1, BMP10, P4HB, PRKCA, APOC3, XCL1, OR2L13, KIT, SLC35G1, PHLPP2, GALP, SPHK1, PIK3R3, EPHA5, MC2R, VPS33B, CRHR2, KAT7, RUVBL2, FZD5, TEK, GPX1, PSME3, BAX, TAF1C, HCK, MYLK, SYT17, IL20RB, ELF4, NDUFB3, FBL, TSPY4, BRAP, NUP58, COL4A3, SLC6A4, PAFAH1B1, CACNA1D, PKP1, SMAD4, PLCG1, RGS3, SPACA4, RPL34, NF2, SRPRA, IL6ST, ADA2, PDE2A, DVL2, ARHGAP44, RTKN, SULT1A2, MECP2, DDIT4, ZNF16, BRMS1L, ASCL1, KIF16B, C3, PLA2G1B, AP5M1, ISLR2, AFF2, CADPS, SDHD, STK39, CD3E, OR10A3, CDC25B, KIF5B, GFI1, DEFA3, AJUBA, PIM2, ATP6V1D, CORO6, PSEN1, BECN1, HLA-DRB1, SKIC2, EGR1, CAT, SMURF1, SCN11A, GTF2F1, CD40LG, DAB1, BRSK1, SPI1, HNRNPU, FABP7, PLD4, NPPA, CCL15, MAPK13, VAMP2, OTULIN, MTA2, MOAP1, FECH, CALM2, MOB4, CLDN24, TIMP1, NOX4, GSTP1, BNIP2, SLC27A5, MRPS33, NRXN1, MYOCD, AOPEP, HMGCL, IFNL1, CLCN4, MUC17, MLST8, DLD, CEACAM1, CYP19A1, RPS11, MPPE1, SPN, LATS1, SLC25A5, BUB1B, SERPINF1, FGGY, CD34, TRPC5, GZMB, KLF5, AQP1, SMPDL3A, TTN, DNAAF6, PMVK, DMBX1, MLLT1, TRPM4, BAAT, WNT5A, KDM1A, CALM1, PDE6B, SMARCD3, TYRO3, PTK2, DIS3, ALDH3A2, CXCL3, JAML, P2RX6, TRAF2, MFAP5, DEFB123, PHAX, TAF4B, HPN, COASY, PLA2G10, ZNF18, RNF151, SPINK6, ADRA1D, CHD6, SMAD3, TH, SMARCA4, ADAMTS14, DAP3, OR51G2, LHCGR, BCKDK, P2RX4, AMOT, GRIN2A, OASL, CRH, EXOSC2, CHMP2A, PEX5, GDF2, PDZK1, DEFB107A, SPTA1, B3GNT3, NSD2, GABARAP, PCDHB13, NOL8, CDK9, SLC38A1, MMP24, DAZ1
Column: pone.0200003.s006.txt--Unnamed_232

Genes (674): AP5S1, BDNF, MGAT2, PI4KA, TMOD2, LLGL2, LSM1, NDUFAB1, CD63, MAPK15, HTR2C, SPINT4, VPS35, MEN1, SAE1, ANXA8, DENND2B, OSR1, BID, PDE9A, LONP1, TRMT2B, RYR2, GLMN, FSTL3, VIL1, SLC13A2, WNT9B, SLC22A8, BCKDHB, ING2, ADAM17, EPHB1, UBE3A, CDC5L, CENPF, CACNA1D, ARF1, IL13, TNFRSF19, CARNMT1, DDX19B, MYO3A, SLC67A1, XCL1, G0S2, LCK, FOXN1, HCFC1, CDK1, CNTN1, KLF2, TCEAL5, CCL14, CTCF, APOC1, ATP5MF, DNAJC8, SLC7A13, VAMP8, PHACTR4, CRTAC1, RBFA, MYCN, SLC29A1, ROCK2, H4C15, GRIN2C, MCUR1, SOCS5, PGM1, EPO, AVPR1B, PSMC3, NR1I2, AR, CD14, DCTN3, ITGA2, KIAA0753, WDR19, CLEC9A, ATP6V0E1, MAPK9, SYT10, SLC17A3, MFF, AKAP9, ESR1, ADCY5, HLA-DQA2, SLC6A15, LRFN1, UNC5A, EMD, KCNH1, CD80, NUP37, AURKC, FKBP1B, ZNF19, GREM1, GALNT12, SLC22A31, NOP10, TAF9, DCLK3, FLT4, HK1, GTF3C3, FYN, GDF9, STK11, ADRA2A, GLRX2, LSM6, OR8B4, PLSCR3, PTPN2, BRWD1, NTS, SEC24B, NOS2, SLC20A2, CCL4, RNF168, CCT8, IRF2BPL, VGF, CLTC, RITA1, HDAC3, CDK5RAP3, PCDH1, UTS2B, C9orf72, CACNG4, SCGB3A1, ECE1, RINT1, FOXB1, ABLIM3, LZTS1, RCC2, PIK3CB, H3C10, APAF1, PRKAG1, NEGR1, HS6ST1, TLR8, ANG, NDFIP1, SCN1B, PTEN, ANAPC10, RAB1A, RAB3B, SLC12A5, TBC1D20, CCL3, HSPA5, TOP2B, NOC3L, NAGPA, PRKAR1A, TICAM1, TNFSF12, NDEL1, SCARF1, NEDD1, P2RY12, NEK11, HSF2, FZD7, RAMP3, NMNAT1, HTATIP2, DBR1, SCN5A, TMLHE, AKT1, ARHGEF10L, POU6F1, TRPM8, SYN1, USP19, CXCL13, CD244, ACTR3, C20orf173, CCNB1IP1, BCAP31, NR0B1, WFIKKN2, TRPM4, GRM7, TPSB2, TDRD5, SYNE1, LRP6, FOXA2, CAPN15, CDKN1C, PSMD10, CSPG4, VCAN, BMAL2, ALS2CL, SLC38A9, PTCH1, PRPH2, GBF1, SCNN1G, SLIT3, ERI1, CITED1, IMPDH1, SLC1A4, STARD8, SNAI2, ELP2, NPY2R, TTC3, MMP12, CBR4, UBE2B, PDE4DIP, PIBF1, CXCL11, RHAG, QSOX1, RBX1, GEMIN8, LPAR3, PDE4A, SOD1, KRT76, SDCBP, NBL1, CD207, NCR3, WNK4, MAP3K5, BABAM2, KLHL21, IFNA16, SWAP70, CTNNA1, MED4, MTNR1A, GATA3, WT1, PDCD10, ATRX, FBP1, OR51A4, MARCKS, VSIR, B3GNT3, PRKAR1B, PAX1, SEMA3F, ETV1, PINX1, ITPKB, ATP6V0D1, APOL1, FABP1, CXCL16, UNC13A, DPCD, OR7C1, LPIN3, RAB7B, IFI6, HMGCR, DLGAP5, UBE2V2, PIH1D1, ENY2, PRPSAP2, TXN, RAB3A, KEAP1, HRAS, PFKFB2, PPP5C, RASGRF1, OR4M2, EDAR, FGF8, PSMD8, SCN3A, GRK3, BMERB1, PTK2B, MSH5, ACSBG1, VPS11, CALM2, RELA, CPT1C, SERINC3, NOD2, CBX3, FXYD3, LCAT, ABHD5, FAT1, PHGDH, SIX1, KERA, PDX1, SRPRA, RPL23, IL24, SEC62, UBE2D1, IFNA5, DAB2, SMAD7, PRKCI, HLA-DMB, B2M, FGFR2, MC4R, PCSK4, YY1, PPIB, ADNP, ARFRP1, SLC9A2, RPL27A, PROS1, ANGPT1, MED1, GOT2, PTCD3, IL23R, IL4, CHEK2, MCM3, PRKAG2, TFAP2B, KCNAB1, SLC9A1, CTSL, RABL2A, MRPL1, BCL2, MISP, COL10A1, SREBF2, HTRA1, ADCY8, TNFRSF4, CYP19A1, CACNA1I, IL33, EPHA7, CRIPT, ALDOA, NMRK1, SYNE3, NPY5R, SHH, DIO3, COL1A1, RPL9, DCC, SLC20A1, RFX8, NFE2L3, DUOXA1, FAP, CCNH, NOB1, PTPRR, HADH, OMG, BBS4, SKP2, YARS1, RPSA, ATP5MC3, SRC, ENG, CXCR4, ABAT, NOD1, VAMP7, TREM1, ELANE, HEXB, IGF2, DUSP7, EPYC, IL1R1, TRIP12, ACVR1B, TMEM231, IL12RB1, GRIN2A, ATP5MC2, MID1, CPLX1, RPF1, PRKCQ, SKP1, MIEF2, ARPC2, PMAIP1, PKNOX1, DAB1, ABCA9, LALBA, WNT16, USP4, LSM3, AIFM2, VDR, IFIT5, ATP1B3, ACSS1, EYA1, SNW1, CASP9, ZFP36L2, ATG14, MSH2, ANAPC15, TPM3, LRFN2, SLC12A9, FRG1, SEC14L2, RND2, CPT1A, NRP1, PRKCD, PPP1R9A, PAWR, GALNT10, BMPR2, STRA8, PLAC1, NOXA1, PRSS12, HERC5, GDF7, TET2, PLCB1, RDX, RAD1, SPTY2D1, B3GNT9, SETDB2, CACNA1A, PLAUR, RXRB, SERPING1, ILK, IPO5, BIN2, SYT5, ATP6V0A1, RIMS1, ZNF500, MAP3K1, RSPO4, MAS1, CD36, RAB22A, ZEB1, GAPDH, HDAC4, MED25, ASTL, PACSIN3, NME7, MYL12B, PYCARD, CD59, BMAL1, BMP5, FANCL, APMAP, LCE1F, ATP6V1E2, OCRL, ARHGEF2, BMP2, NLRP3, BST2, PNPLA5, MDM2, GATA4, VARS2, HELLS, KRAS, FNTA, GDF15, HLA-C, AVPR2, EIF4A2, CDC27, SPRED2, BACH2, DDX11, IL17RE, POSTN, USP51, LEFTY2, SIM2, APCS, TMEM67, NCK2, CDC20, SLC6A19, STUB1, HNMT, COL6A1, MICAL3, RPS6KA3, ALKBH5, ATRAID, SIX3, GNAT2, TLCD3B, MIDN, TK1, IMMP1L, CEP128, JMY, THOC2, TACR2, UBA52, GGTLC1, ATL2, GAPVD1, TRIP11, OXCT1, SELP, PCK1, IDO1, PSME2, XIAP, ATP1A2, IL36G, RAB11B, TRADD, MRPS34, RSAD2, ERBB4, OR11L1, NPM2, GABRB3, EBPL, NGDN, XBP1, USP47, VILL, ASPH, NIPAL2, NHERF1, EIF2AK2, KLKB1, MEI1, RFC5, OCIAD2, AFF4, PLA2G4B, AAAS, DYNLL2, ANK1, EIF2AK4, RECK, CABIN1, ICAM3, SLC4A3, IFT122, MAP4K1, BHLHE41, DNM1, NUP210L, OR6S1, GLRB, SLC6A3, KCNQ1, CDC23, DSG2, KCNJ6, CD9, CD160, GIT2, FGD2, TFRC, AZI2, HBD, PLD1, ASPM, FSHR, FBXO45, CCL19, UBR2, NOC2L, RALB, RHNO1, EVI5, CTTN, PRDM6, CUL7, ESPL1, FGF10, MAP2K2, RGS9, IGFBP7, KCNMB4, DIS3L, ZNF622, PIK3R5, GJA1, FPR1, LBX1, APOE, BMX, PSMC4, ADCY1, KHK, TWF1, PSMC5, PPARA, TSPAN11, KLF17, GABARAP, CHMP3, IKBKB, SUMO1, HLA-DRA, ACOT13, PBXIP1, CLK3, OR5AR1, UBR1, RFC3, NAGK, TLR4, LCP2, FZD8, ZNHIT6, NPY1R, SSR2, SENP2, EVL, TLX2, RMDN3, GABRQ, ACOX1, CHMP4A, RXFP3, OPN1MW2, ATP5PF, IER3IP1, MACF1, SERPINB3, VRK1, ACSF3, SLC17A4, TSHZ3, MAPK13, GRSF1, CCL21, ADRM1
Column: pone.0200003.s006.txt--Unnamed_233

Paper: PMC6049916 (part 72 of 145)
